Paper: PMC12723934
Gene lists read by software from the paper's tables and supplementary files (Rummagene). Names were converted to human gene symbols, whatever the organism studied; row order is not kept.

Column: 13048_2025_1839_MOESM1_ESM.docx-0-Gene_symbol
Genes (7): NOS2, UCHL1, OSBPL1A, MAOB, ALDH1L1, GAPDH, ACSM3
